Paper: PMC8028662
Source: Rummagene, which extracts columns of genes from supplementary tables. Genes are given as human symbols even where the study used another organism, and not in the table's order.

Column: BPA-28-495.nxml--Name
Caption: TGFβ pathway activation by immunohistochemistry in HCHWA‐D brain tissue, staining for the dually phosphorylated pSMAD**2**  Primer list used for qRT‐PCRTGFB1TGFB2SMAD2SMAD3SMAD4SMAD7TGFBR1TGFBR2PAI‐1FN1Col1A1Col3A1TBPRPL22HMBS
Genes (12): FN1, HMBS, RPL22, SMAD2, SMAD3, SMAD4, SMAD7, TBP, TGFB1, TGFB2, TGFBR1, TGFBR2
